Paper: PMC9869179 (part 2 of 7)
Gene lists read by software from the paper's tables and supplementary files (Rummagene). Names were converted to human gene symbols, whatever the organism studied; row order is not kept.

Column: mmc2.xlsx-TCGA-DLBC-Unnamed_1
Genes (16): NOL3, BCKDK, MTFP1, TPI1, SLAMF9, POFUT4, P4HA1, ALDOA, TSKU, ENO1, SLC16A3, PFKFB4, HILPDA, GAPDH, SARS1, PLOD1

Column: mmc2.xlsx-TCGA-ESCA-Unnamed_1
Genes (1413): SYTL1, CDCP1, ORMDL2, ZFP36, RPE65, PRDM1, PHYH, GJB3, PANX1, ORC2, PKP1, RWDD2A, PEF1, KLF8, SLC27A4, LTK, KCNK5, SAPCD1, KTN1, PFKFB4, S100A10, HSPB1, PPM1J, IL1A, CRKL, STYX, STRN, SEPTIN10, PLCE1, OSTF1, NOP10, MAP4K5, SEMA3F, RNF144B, SPATA25, HCFC1R1, STX6, PIEZO1, SNX24, ITPKA, GXYLT1, PIN1, TPI1, RTN4R, EREG, HSD17B1, NFE2L1, PPP1R14C, TENT5B, EIF2S1, ACTB, KIAA0930, GM2A, COQ8A, NECTIN4, PPP2R2C, TUBB6, NIN, RABGGTA, ABCG4, TBC1D22A, TOP6BL, ASPG, ZNF189, TMT1B, PYCARD, FCF1, TOP1MT, SIAH2, H3-3B, RNF222, ZNF75D, CDH3, LZTR1, RANGAP1, ZDHHC23, MMP15, SPRR1B, IQCE, GYG2, IFNE, SLC37A1, TSPAN10, BNIP3L, STPG1, MAPK12, FAM47E, MGAT4A, ATP6V0E1, ADRB2, UBTD1, NIPAL4, PPP2R5E, HK1, COMT, CYB5R2, SATB1, FAM110A, TREX2, CYP4F22, FMN1, NHLRC3, PHTF1, NSG1, PARD6G, AP2S1, COPZ2, RNF32, ARSI, PPP1CB, PDLIM1, LONRF3, NOL3, DDC, NEDD8-MDP1, ALS2CL, PLD2, SPPL3, ARLN, HNF4A, STX11, FEM1B, PLA1A, MPG, RNASEK, LTB4R, S100A3, SACK1A, LMNA, SPIRE2, ANXA8, TTLL2, ZNF816, CDIP1, B3GNT8, ANKS4B, GLOD5, NIBAN2, SPINK6, IRF5, GNG12, SETDB2, GJB6, KDM5B, MAF, IRF6, ITM2B, KCNK7, UBE2E2, COMTD1, ALDOA, MLPH, ADM, MRPL28, KIFC2, PIWIL4, CLMB, RPLP0, TTC13, PI4K2A, TBCA, DNAJB2, SDR9C7, CDK7, BACH1, TCAF2, ZNF37A, CRYAB, CD164, RAB7B, FAM89B, RIC8A, SLC25A53, AK4, RAB24, ANXA2, CDK5R1, N4BP1, METTL21A, RIN1, GKAP1, WNT7B, ZNF619, IQANK1, ASL, PPP4R1, SLC44A3, RXRA, SOX7, MED31, PCMTD2, HINT1, CA12, NRBP2, BHLHE40, COPS2, PDXDC1, LGALS9, LY6D, HID1, TINF2, IGFL2, ZNF711, SPTBN2, CGN, VIL1, SEL1L3, HGD, ATP6V0C, CLIP1, MBOAT1, SQOR, OSBPL7, ARFGEF3, PDLIM4, TUBA4A, SMAD6, RDM1, MREG, CNNM3, PTPRB, GALC, HCAR2, MAP3K9, SIAH1, SH3GL1, DCTN2, SPRR2D, RPS6KB2, PROM2, TENM2, COMMD1, TSPO, RNF141, ARFGEF2, KRTDAP, ARHGAP26, CA13, MMP17, RRAS2, ACBD4, MAFB, DRAP1, ATP8B3, SKP1, DIDO1, CELSR1, PLA2G4B, RTN4, SMPDL3B, DMKN, CYP26B1, CSTB, PHF13, FAM110C, ZNF527, KRT8, PPP1R13L, DTX4, TRIP10, RLIG1, STAP2, ATG4D, ZFP36L1, ADK, MEAK7, PLEC, FAM171A1, DPYD, UBAP1, ZNF436, SCD, ERO1A, ITGB1BP1, GJB5, RALGAPA2, MED6, DENND5B, ADGRG5, SNX33, SCNN1D, RILPL1, HNMT, TSPO2, LGALS7, SLC37A2, IFT20, CEMIP2, PPP1R18, ZNF774, ELOVL1, TMEM40, GBA2, ZC3H12B, FRMD8, IRAK1BP1, UTP14C, PLEKHG5, EFNB1, PGAM4, TIGD5, NRBP1, ZFYVE21, TCEANC, CDA, VSNL1, CIDEB, PDLIM2, S100A16, TUBA8, NF1, MTSS1, SH3RF1, IL20RB, PPARD, FER, ADPRS, YWHAZ, MICALL1, LRP11, EPPK1, MCC, BARX2, UBE2F, SH3BGRL3, KRT6B, GAS2L1, TOM1, S1PR5, S100A2, STMP1, SELENOO, CASTOR1, CHMP1A, DCAF5, KLC3, TAF4, KAZALD1, STX10, ANGPTL4, TOLLIP, EIF4H, PNCK, MYH9, SFXN2, GLRX3, CARD8, DENND2C, FUT8, TECR, NTF4, SPRR1A, ACE, SLAIN2, KLHL23, SLC2A1, MIA3, RARG, EDNRB, DOCK9, HNF1B, TRPV4, CLTB, RGS10, ZNF888, MLEC, SEPTIN5, TIMM10B, GBE1, MCF2L, PNKD, CFAP96, TMEM154, UBL5, MNAT1, SLC30A7, HSH2D, KRT14, NAGK, ESRP1, SFMBT1, COPS7A, ERLEC1, BICD2, RGS14, NFATC2, SLC31A2, ZNF587, ANKRD10, STK36, CAPN1, IPO13, TNNT1, C8orf58, NACA, CAST, ST6GALNAC2, AFAP1L1, AJAP1, MARCHF5, WASF2, LDHA, EIF5A, KDM3A, DDAH1, SYPL1, TIPARP, KMT5A, NCMAP, NOTCH3, PRR15L, NELL2, RAET1L, TSPAN14, PITX3, FZD6, CDKN1A, EPS15L1, JUNB, PLEKHN1, KRABD3, PFDN1, EIF3H, CASKIN1, FKBP8, ZNF195, HOXC13, TBC1D8B, SH2D5, LYPD3, CAPNS2, PGM2, ZBED2, SERPINB5, MAP4, GCA, RNF126, CELSR2, SLC40A1, YPEL5, DCAF15, GPR157, IVL, ACP6, INSR, DYNLL1, ARF5, PLP2, FANCF, RNF185, SVIP, DHCR24, ARF6, APOBEC3A, IL1RN, ITGB4, RNF187, ABTB3, UBAC1, TLE4, EPN2, RAB11FIP4, SEC23IP, HMOX2, TGFBI, ALOXE3, ZNF275, SPHK1, FNTB, ELOVL4, CDR2, NCKAP5, UBE2D2, FAM174A, DERA, PAPSS2, FAM47E-STBD1, ARMCX3, CDKN2D, DSG3, RALB, MAPK7, PLK2, KRT6A, IFFO2, ABI1, DNAH6, ABHD17A, AOPEP, RUNDC1, RAB12, GYS1, PIP5K1B, SUZ12, THBD, PTMS, LGALS7B, SLC38A2, ARPC2, GALNT18, RRAGC, BTBD10, EIF2B2, SOX15, HYCC1, KCTD11, PLEKHG3, PERM1, DUOX1, TMEM98, STUB1, TREM1, NPEPPS, PEDS1, FGFR3, AIFM1, NR3C1, ETF1, PDE4DIP, CCDC124, EPCAM, PKM, S100A14, TSPAN12, GALNS, MVK, FOXA3, SACK1B, EFS, JARID2, VPS13C, PGF, SLC35D2, MSANTD3, KCTD1, PFKP, TICAM1, ATAT1, ZNF282, GALM, GIPC2, GRPEL2, LGALS1, DSG1, TBC1D2, PPFIA4, RHCG, KRT5, BAIAP2, PHOSPHO2, PDX1, KLF7, CMTM8, PLIN3, SACK1H, ENPP4, PMS1, TCF7L2, MAST4, YWHAQ, GRIN3B, CORO1C, CRYBG1, TRAF3IP2, CAPN8, LPAR5, TMF1, TMEM170B, JPT2, DISP1, ZNF41, S100A11, MAP4K4, GOLM2, TFAP2A, RBMS1, TGFB1, CDCA4, BKGD, SEC22B, PACS1, PRRG4, TPM4, WDR41, ULBP2, GNA15, ASRGL1, PACSIN3, SBSN, ACSL5, RHOD, TMEM62, PRICKLE3, HNF1A, TRPV3, EXOC5, PLK3, TNNT2, TGOLN2, PIP5KL1, ZNF546, CIMIP2C, GNAI3, HCN2, MLLT6, FRMD6, HSPA4, ZNF761, CDC14B, LAD1, ARHGDIA, YBX3, BTBD2, AHNAK2, TANC2, THSD1, SERTAD2, CTPS2, CNN2, DLG3, IL36B, RDH16, CCDC68, HGS, CLIP4, ATP6V0A2, CERS4, TTC7B, PIM1, RAB19, BPGM, PTPN13, KLC1, TPST2, CHDH, GPR68, ZNF598, IGFL1, KRT16, AQP11, F12, BTBD6, BMAL1, EVI5L, HERC3, ARHGEF4, ZBTB18, TMCC1, CNOT12, KCTD9, CGB7, NUDT13, LIMK2, EFNA3, ZSCAN16, LHX5, BEND7, MIER2, SPHK2, MTPN, LAMC2, PKP3, PLCH2, USH1G, TRIM27, QKI, PCBP1, TMEM43, GAPDH, MAP4K3, PDLIM7, RNF103, ELL2, RALGPS1, ZNF765, CCNJ, ATP6V1D, GLTP, COG2, LIPT1, RASEF, PLS3, PRNP, KRT80, CSTA, GJB4, RAB11FIP5, MIDEAS, LY75, ZNF763, FAM221A, GTF3C1, EHBP1L1, SNX29, ZNF385A, CPD, COXFA4L2, CLCA2, MSI2, MARK3, TMX1, KATNBL1, RTL8C, AHDC1, LMF2, MPZL2, FAM131C, IPPK, PLCL2, SARM1, NEK8, KANSL1L, TBC1D30, TMSB10, PERP, NRBF2, RNF223, TIPE3, DNAJB6, SLC7A7, ADIPOR1, ANXA8L1, CAV2, GPRIN3, FUCA1, MARK4, PORCN, GET3, EXTL3, GUSB, HES4, SLC6A2, IQGAP2, RCOR1, SLC17A9, GPR87, METRNL, SESN3, RIC1, CTSS, NSUN7, ANKAR, CRABP2, MIF, PGK1, R3HDM4, NECTIN1, PRKCH, IRF8, XK, CHRNA10, FBXL16, CMKLR2, PTK6, TMEM65, COL17A1, GNAI1, SIRT2, NOD2, GLI3, TUBA1C, RELA, MOB3A, TOX3, USP15, ZNF124, RGS12, TBC1D10A, NDST1, KIF3B, ZNF750, PPIF, C20orf96, NDE1, MXI1, FGFBP1, TGFA, BCL2L2, UBLCP1, CHKA, ZNF620, LY6K, PAQR7, AGMAT, MPZL3, RETREG1, SPACA9, BCKDHA, CARHSP1, RAB40C, ALDH3B2, FDXR, AGTRAP, GHDC, ZNF780B, RPS6KA4, LDB1, HRAS, RPS6KA3, PTGFRN, P4HA2, SLC2A10, CYB5R1, MED8, TOM1L2, PLSCR3, ZNF185, MACF1, TMEM97, UBE2G1, FAM25G, ITPRIP, ETNK1, ARSL, ADAMTSL4, TBX1, WDFY2, NDEL1, C2orf15, FANCE, PPARG, FAT2, CTNND1, MKNK2, DAPP1, NOSTRIN, PMVK, TTLL12, SPTBN1, SLC9A8, FABP5, RSPH1, MAPK6, RAB18, GPR35, CXCL14, KANK1, TSPAN8, CYRIB, EPB41L2, IFI27L2, SUGCT, IMPA2, RAB3D, SMIM24, ADD3, ZNF69, MIB2, CRYBG2, LYNX1, CD109, TYMP, ZNF480, RNASE10, CD302, SOWAHC, LDAF1, KLHL21, ATG9B, RGS20, ICA1, GID4, MBD2, RABGEF1, PWP1, PAQR5, PSMD9, SACK1G, NFIL3, GIPC1, HES2, SLC25A20, CRACR2B, DESI1, DOK1, HOMER1, ANKMY2, OVOL1, ARMC2, WDR91, DIP2B, JAG1, MINK1, CBARP, RAP2B, TRPS1, COA8, FCSK, DET1, SLC39A7, RNASE7, CD44, ACSS1, APAF1, CPNE3, CDK5RAP3, CCDC85B, MAP2K4, ATP10D, SMCO4, PYGL, ORMDL1, ZNF780A, ZNF468, S100A12, ZNF226, KLK8, CNFN, VEGFC, C1orf115, KAZN, USH1C, IGSF3, ALG11, ARRB2, RHOU, BTF3, PTHLH, UNC45A, CSNK1A1, DUSP1, EGLN3, UCN2, RAP1GDS1, MAP2K1, ZNF320, ZBED3, BNC1, EIF3D, GPC1, RNF145, FNDC3A, HTR7, PLA2G4E, COL9A1, PPP2CA, SLC6A11, HNF4G, B4GALT2, ZNF417, RND3, IL36G, ACER1, FLVCR1, BCKDK, CHPT1, TMEM259, FZD5, MED12, NKAIN1, ENC1, STARD5, GRHL3, CRCT1, EXOC6, FGF11, POLR2A, IL36RN, ELK3, GATA6, ACP5, AHNAK, SNAI2, DST, INKA1, NXPH4, GRHL1, TCTA, ST6GAL1, GJB2, MALT1, FAM25A, AVEN, TM4SF19, CLIC3, PLEKHA3, GRM2, POFUT4, ACOT7, SLC41A2, ZNF28, RAB20, KCTD15, TGM1, IFT172, GPR153, ZC3H3, CENPV, RPS29, KIFC3, POU3F1, IZUMO4, DUSP11, BNIP3, PIGM, PTGS1, FAM162A, SLC27A2, STIM1, TMOD3, VDAC2, EIF4G2, UBC, EPGN, CNTN1, ELOF1, HSF1, AP2M1, TACSTD2, TMEM63A, EML2, ITPKC, UPP1, POLR3G, ZNF33A, ZFYVE1, ZNF253, ASCC2, SH3BP1, CCNI2, SLC6A8, FOXC2, CAPNS1, XYLB, PGCKA1, CAMSAP1, AVL9, P4HA1, TSGA10, TMEM79, GSDMC, RAB7A, TNS3, NLRX1, WFDC12, PALMD, PGPEP1, DDIT4, BCLAF3, RNF11, KLK10, RHOV, IL1RAP, RBX1, JAG2, PNRC1, B3GNT4, DSC2, FAM89A, FLII, WNK1, SLC29A3, MXD1, SEMA4B, SLC10A3, FICD, BCL11B, RNH1, SPATA13, TRIM7, GPR15LG, MYRF, POC1B, LCE3D, H2AC19, ACTR1A, UGT8, SPRING1, CYP20A1, ZBTB17, HSPA4L, ANKRD37, UBE2Q2, SLC39A2, AGPAT4, APLF, CAVIN1, PTPRJ, MVD, UBXN6, DUS2, RBM47, RAB37, CASP8, FCGRT, GOSR1, CHN2, KDM4B, BCL2L14, WDR47, ENDOD1, TEFM, JKAMP, LPAR3, NXN, SLC10A6, KLHDC8B, ZDHHC5, ARHGEF5, UBE2L3, TMEM91, NMRK1, SNAPC1, HDAC3, TSR3, DPY19L3, MBD1, EXOG, FZR1, DCAF4, NAA20, ZNF587B, BLVRA, GFPT1, LIN7B, TRAPPC5, NAA30, ZDHHC14, PLS1, MARK2, VLDLR, ATP6V1F, RAB17, CARM1, CADPS2, PSMC6, NTAN1, RAET1E, ULK1, GFOD2, PARD3B, SUSD1, FRMD4B, SLC61A1, SDC1, HS6ST1, STON2, GCC2, RAB1B, CTNNBIP1, ARL8B, DCUN1D3, IFI16, FBP1, ATP6V1E1, TPBG, PLEKHM2, ZNF395, CDC42BPA, CCNA1, MSN, TMEM114, IFT88, DGCR2, FOSL2, S100A9, MT2A, NLK, GJA1, ZDHHC18, MYO1B, ENO2, LTA4H, WNT7A, CEACAM19, SACK1C, ACTR10, BLOC1S2, SLC2A9, DCTN1, FHIP1A, TBL3, TSLP, NDRG1, PRR15, STK17A, MED15, MSH5, BDKRB1, HOPX, TAGLN2, DGKA, STAMBPL1, OARD1, ZNF239, SLC66A2, SLC22A23, TSC22D2, BRPF3, TMEM248, KRT17, RPS8, TYSND1, CYP4V2, ZSCAN9, BMP1, CLTCL1, NR1H3, S100A8, CDC42SE1, FOXA2, EVPL, SPRED2, POLR2L, PLEKHA6, CATSPER2, CDHR1, PRXL2A, HOMER3, ARPC3, PGLS, NUAK2, ENO1, TRAF7, CSRP2, FSCN1, SLC39A6, PLCD1, AMFR, CFAP20DC, LRRC41, MEX3D, LRP12, DSP, AP3S1, DUOXA1, RAB10, PPP2R3A, TNFAIP8, TIAM1, CLSTN1, PLCH1, ASPHD1, EHD2, SBNO2, HS3ST3A1, ATMIN, ARL4D, FA2H, CUZD1, BTN2A1, BNIPL, ALOX15B, ZNF678, ZNF652, ADCY6, RNF19B, CAPG, EXOC6B, ANXA1, HIF1A, SUFU, CCDC32, MSRB1, CMIP, SLURP1, P4HTM, DUSP14, STAMBP, HILPDA, MYO5A, SHARPIN, TMEM87A, DNAJC22, ACAP3, ZHX1, EEIG2, DMXL2, PGAM1, SRP68, PITPNM3, ABCC3, FNBP1L, ITGA5, CALML3, AMPD3, SLPI, CYB5R5, GANC, RPIA, FBXO42, NEFL, CTSC, CYP27C1, MAPK11, DGKE, ZMAT5, RAB38, DCLRE1A, SNX3, MNT, TEX13B, COL7A1, HK2, CFAP251, CEP43, SHC1, GOLGA7B, ARL10, LTB4R2, ZNF365, SGK2, FOXP4, ARAP2, DAAM1, TRMT112, DHRS1, ACTG1, PRR9, TMTC4, MAPKBP1, ABHD5, PGLYRP4, SEMA4G, SH3PXD2A, DSC3, TNFSF15, TMPRSS13, CERS3, ANKRD9, LPIN2, CEBPB, EML4, CALB2, ADGRF4, CD164L2, GOLT1A, GUK1, P2RY2, PHLDA3, PGLYRP3, SLC35B3, AKR7L, TMEM254, MAP7D1, GSDME, HIBADH, MMP10, ZNF182, RAET1G, SULT2B1, PPM1H, CPEB2, IVD, SFN, NOCT, CNIH4, C1orf50, HSPA2, SLC26A1, DUSP7, ZDHHC8, PPP1R14B, C1orf74, NOL4L, BEND3, BATF, MARCHF7, SYTL2, DNAJC10, CLMN, REEP4, MNX1, PHLDB3, ARHGAP1, DDB2, PDK1, ACTN1, PARD6B, ONECUT2, SERINC2, CFAP44, PHF12, ARHGEF38, FRK, TUBB3, ZNF414, CITED4, SNAPC2, KCMF1, TXNDC17, ARHGAP18, RHOG, MCUB, CLCC1, TRIM29, EPS8, TTC21A, TSPAN13, SLC16A1, ZNF443, LYPD5, MN1, MAP3K4, MAP3K6, JUN, XG, MYO5C, EXT1, PLAU, PDS5B, KDELR3, ZNF444, PAK6, CAPZB, CNBP, SERPINB2, KLHL28, DLX3, DCTN3, RPL8, TUBB2A, PPM1B

Column: mmc2.xlsx-TCGA-GBM-Unnamed_1
Genes (438): TVP23B, PDK1, BNIP3L, SLC2A3, CSF1, ATL3, IL36B, CHPF, SUMF1, ZNF10, ANXA2, ENO1, DDIT4, GPI, TPM4, PRSS23, DDX41, GADD45A, MAN2A1, PTPN12, ECE1, UPP1, FAM180A, FCGR2B, MT2A, FURIN, KIAA2013, PIGA, AIFM2, PLOD1, DUSP3, PNRC1, FAM162A, BNIP3, PCYT1A, EMP1, CELSR1, HSP90B1, NCOA5, MAP3K6, NIBAN2, DPYD, MAN1C1, SPINK1, KCTD9, REV1, TNIP1, SLCO4A1, CHRNA9, SLC16A1, PFKFB4, NRP2, SH3BGRL3, ATP1A1, LDHA, SOST, CETP, ETF1, FZD7, MEDAG, NOAZFP, MAP2K1, PRELID2, CAMK1, TIPARP, BDKRB2, TMBIM1, RAB38, PPP1R18, ITGB1, BAG3, CDK16, ADAM9, FN1, ITGA3, DMBT1, TREM1, PGK1, NEDD9, NOSTRIN, HNRNPH1, PELO, MYADM, RAB27A, SRF, KBTBD7, TNC, SPAG4, TUT7, TIE1, SPOCK2, GPCPD1, MSN, GALNT5, ERO1A, TMEM43, SLC15A4, DNAJC3, P4HA2, ANGPTL4, MTERF4, SRPX2, STBD1, UPRT, LTBP2, SFXN3, MSANTD2, PLK3, ELL2, KLF6, ZDHHC9, HCAR2, GYS1, ARRDC3, TAGLN, SCNN1B, SEMA3G, SARS2, PSPC1, PMP22, FBLN7, P4HB, NPC1, SEC24A, KLHL25, NFKB2, SGMS2, TPI1, PLP2, USHBP1, ELMO2, ASPH, METRNL, NOL3, IGFBP2, MYO1G, SIAH2, DYRK3, FSTL3, HSPA5, CD2AP, LATS2, ACAD8, CAVIN1, EGLN1, PGK2, SOBP, S100A10, ZNF326, FOSL2, CHRDL2, KLF5, PYGL, LRRN1, GPC4, FAM114A1, SLC39A14, MAFK, IGFBP5, CDCP1, CLEC5A, RORA, CTAGE6, VKORC1, ZNF235, LMLN, ANG, ALKBH5, RBM45, GALNT2, ARSJ, TBC1D25, PPP1R3C, SLC2A1, STC2, ENTHD1, ENO2, CD109, ATOSB, NAA16, BCL10, HEPH, LPP, BHLHE40, ADM, ADAM8, SERPINE1, CD44, TMOD3, PFKL, DHX35, SMIM3, FLNA, SACK1G, ZNF84, ZNF30, PTP4A2, ARL4C, LMNA, FNDC3B, SRSF6, BCL3, EHD2, PAM, EPAS1, NDRG1, LNPK, QPCTL, BCKDK, VDAC1, EAF1, DIPK2A, ZBTB21, BIRC3, AHNAK2, GALNT4, S100A11, HEXB, SLC9D1, ABCA1, CDK5RAP1, ABCG2, PRTN3, MYLK, TGFBI, SPOCD1, GBP2, SYNPO, HOMER2, MBD2, ZNF780B, ITGB5, ZC3H8, ZNF654, IL20, POLR3B, MCL1, MNMIP1, GLUL, EDEM1, GBE1, VIM, ZNF704, PFKP, SLC6A6, PLIN3, OXSR1, MYLK2, SAP30, VEGFA, CCN1, LMAN1, AK4, GPRC5A, NAGS, GFPT2, MAPKAPK2, GNA15, STS, TSLP, MAFF, CA9, ZNF395, GAPDH, ARHGAP29, MYO1E, BACE2, HSPA6, SQSTM1, DYNLT3, SLC22A23, LOXL3, OSMR, GCNT1, MT1X, SDF4, NFIL3, HERC3, MYOF, RNH1, SCLY, SPTY2D1, PLIN2, TICAM2, MGAT4B, MIMS1, PTGS2, RBM47, CERS2, UBC, UAP1, KLF9, PKM, JMJD6, MPPED2, PCSK1, THBS1, BAZ2B, GLB1, FOSL1, HK2, CAV1, ACTG1, CAST, LAMP2, SUSD2, SOD3, PTPRF, ABL2, TMEM45A, CA12, MVP, HSD3B7, MAP2, SPSB1, HILPDA, ZFP14, FTH1, TNFRSF1A, GLIPR1, HAS3, CHI3L1, PGAM1, C3orf62, PTPRH, MCHR1, ACTN1, ZFP36L1, PLOD2, C1R, ZNF493, TMED9, TPP1, CMIP, FEM1C, PDIA5, ALDOA, SLC35E1, FBXO32, ESPN, MRC2, RNASE4, MAGI1, WDR1, PVR, DCUN1D3, EGLN3, NRP1, MANBA, EFEMP2, AKAP12, HK1, ERRFI1, SERPINB8, SYAP1, ACTB, PGM2L1, SMS, EIF2S3B, VAT1, LRRFIP1, PPP1R15A, PDIA3, CLIC4, HIPK3, PLAUR, MMP19, STAT3, YBX3, ANAPC7, MAP2K3, EDNRB, ITGA5, IER3, TCHP, ITGB3, SLAIN2, INSIG2, RAB11FIP5, SLC7A6, APLN, NOCT, LTBP3, HRH1, ICAM1, SLC10A3, PPP1R3B, RRAS, ZBTB38, BET1L, ARID5B, RBM4B, IQGAP1, TCAF2, MUC1, DNAJB1, DHX57, MYL9, CEBPB, SMARCD1, PTPRU, ATP13A3, NRN1, TFE3, MPI, STRIP1, P4HA1, BICDL2, SFPQ, SDC4, STRADA, KDM4C, COL8A1, NFKB1, FAM20C, MXD1, NPAS2, OSGIN1, LIF, FAM174A, ATF3, ANKRD37, ALDH3B1, SLC16A3, ADSS1, MSANTD3, PDK3, CEBPD, SOCS3, LGALS3, LOX, NRCAM, CLCF1, LYSMD3, PROS1, ESYT2, POFUT4, LUC7L

Column: mmc2.xlsx-TCGA-HNSC-Unnamed_1
Genes (1384): IL2RB, DCTN2, SLC6A8, URB2, YPEL1, TASL, SNX20, COL15A1, UBE2E2, CLK3, RGS18, GPR157, PODXL, ZNF14, ICAM2, HIVEP1, ENPP4, ZNF566, CCP110, CIB2, KRIT1, ERLEC1, ZNF827, NCOA5, SLC26A1, ZDHHC17, ELK4, LDB2, RPS6KB2, AMER1, C10orf143, GNPTAB, ZC3H7B, RANBP2, P2RY10, TCN2, SLC25A40, CTNNBIP1, SLC35E2B, BAHCC1, PCMTD2, RABGGTA, ING3, IFT81, ZNF154, TBCEL, PHC1, CLSTN3, AQP1, ZNF407, TIFAB, LILRB1, TSSK3, ZBTB12, NEDD8, LARGE1, USF3, KLHL15, BTBD6, ZNF558, PLOD2, EPM2AIP1, CDH5, GAPDH, LDHA, E2F6, ZNF382, FAM133B, CHIC1, SSUH2, ZNF493, MPHOSPH10, BMP6, PLPP3, TRIM68, PIK3CG, TPR, TBC1D3L, RAB36, ELAVL4, MAP2K1, DAAM2, C16orf54, SACK1A, ING2, FAM13B, SLCO1C1, PDZK1IP1, SLC25A44, GYS1, ZSCAN25, ASH1L, ZNF594, DOP1A, GJB5, URB1, GORAB, NUDT16, SLURP1, DCAF16, NRIP2, IL21R, SPAST, ADPRH, SVIP, FOXP3, PGK1, RAB37, EIF2B2, HEY2, SHE, DOCK10, AOAH, NOD2, FMNL3, TXNDC5, KNOP1, ZNF182, ITGAL, ADPRS, FLI1, LAIR1, IQCK, LY6K, DHX35, LY9, ZNF782, EPS8L1, NBPF11, AVPI1, P2RY8, ZDHHC23, ISM1, ARL8B, RAC1, ERCC4, ZFP14, CCR8, WDR5B, SHB, PRTG, MIEF1, DHX9, AVIL, CHERP, NCAPD3, RFX5, ZNF101, FGR, ZSCAN12, IGL, FAM162A, ZNF124, CYYR1, HDAC3, WIPI1, NHLRC2, GPR15, FRK, SDCBP2, PKP3, TOP2B, SCAF8, PLCG2, ELL2, ZNF181, ZNF136, GPR75, ZNF214, ZBTB37, TSPAN11, SLC12A2, LDAF1, RNF39, PIK3R6, RWDD2A, PBX1, METRNL, MTFP1, MTMR4, S100A2, NBPF15, MAU2, GOLGA7B, FCRL5, MAN2B1, GPRASP3, SMAD6, SMTN, ZNF701, TMEM273, DRAP1, CNNM3, STAMBPL1, TRPM7, KRT14, ZNF326, IGFL2, CCNJ, TXNDC15, CYB5R5, GABPA, IKZF4, LPAR4, EDNRB, MT1F, DDX5, MYO1F, NLRC3, EMSY, GPR174, H2AL3, PPP1R13L, PI4K2A, GIPC1, ST6GALNAC3, SLC10A1, PAF1, ZNF81, BLTP3A, FSCN1, AKAP1, DDIT4, FAM78A, RNF187, ASTE1, PASK, ZNF135, ATP6V1D, CD93, UPF1, ADA2, CCDC9, CYSLTR2, SLC35B3, DHX57, TRIM37, GNB2, ZNF248, KCTD11, FASTKD5, ADD3, ARHGAP30, DTX4, GP5, SLC18B1, ANKRD37, EIF3I, CRACD, MAP7D1, RNF103, RPLP0, GJA4, ARHGAP44, NRROS, KAT7, MCF2L, MS4A6A, CASD1, MEGF10, ZSCAN29, PIGA, EPC1, PHTF1, TRIM26, ADGRF3, SPRED1, MRTFB, CACHD1, H6PD, PLXNC1, ZHX2, ZNF184, THSD7A, SLF2, ZNF443, PPP4C, UBXN4, SASH3, PIK3R5, SHARPIN, GIMAP7, ENO1, RUBCNL, NBPF12, SRPRA, FPR3, PAXIP1, ZC3H6, ADK, SDC1, HSPB1, DKK2, RRAGC, VEGFA, ZFHX2, PIGW, EPB41L1, ZNF740, CINP, CDON, DDX41, RAB11FIP5, TINF2, VAV1, CYBB, KIAA0825, CSF1R, PECAM1, QTRT2, TGFBR3, CNFN, NKAPD1, EDRF1, JAM2, TDRD6, ZNF486, LAD1, SPHK2, AIRIM, STK36, PPM1D, PCDH17, ZSCAN9, TRMT61B, PCF11, SEMA3G, MTR, GMIP, APPBP2, EIF4ENIF1, F2RL2, COG2, MGA, CDA, SH3BP2, TPH1, SH3BP5, POFUT4, PKD1L1, ZNF17, LRP6, OTULINL, CYB561D1, MXI1, ST6GAL1, TMEM91, RALGPS1, ICA1L, LILRA1, POU6F1, ADCY4, IKZF1, ITPRIPL2, TCF4, FDXACB1, GRPEL1, RBBP4, OR51E1, TNRC6B, UBP1, PLA1A, PPP2R1A, OSBPL7, SETDB2, PCGF5, PREX2, KDM3A, OR10A7, SLC75A1, PEX12, COL14A1, SMYD2, GPR55, DNAH1, DOCK2, GIMAP2, CCR4, CLEC14A, KLC3, CSNK1E, POLR2B, TAC4, SUCNR1, CEP162, SCYL3, FMOD, MIA3, FICD, ZNF362, VPS54, LPAR3, ZNF669, NFIL3, TIRAP, ZNF174, RNF149, CSTF2T, CTSS, FAM131C, ZNF347, PAXBP1, AGBL3, CALHM2, PABIR2, MED23, SPRTN, OGFOD2, LAMA2, USP21, MASP2, ZKSCAN8, RALA, INTS6L, FABP5, ABCC4, USP49, MIF, NBPF1, IRF8, ZNF540, ETS2, ZNF780B, NECTIN4, SYBU, CYP4V2, PPIF, ZNF521, PPP1R16B, TGFBRAP1, ZNF75A, PIEZO2, ATG4C, ZC3H4, CYSLTR1, CTDSP2, CD1D, ZBTB14, KCNK6, ZNF333, MPI, TAOK2, RABL2A, PYHIN1, ZNF169, SCIMP, ZNF280B, BMF, PGRMC2, SPIN2A, PARP11, SLFN5, ZNF501, EHD2, ZC3H12D, ZNF490, TMEM134, LCN10, CD302, ANKZF1, ZNF583, HEATR5A, UCP2, CD3G, PFKP, METTL13, ALMS1, ARHGEF26, PIK3R3, SOX4, B3GNT8, MDN1, RDH10, ZNF677, ABCA6, TLR4, GPI, ADORA2A, CBX7, SPIN3, GOLGA8N, KPNA5, POGLUT1, CCNT2, INKA2, ENO2, VEGFB, ZNF385A, SLC35A5, ANKRD26, SLAMF9, KIFC3, DVL1, MBOAT1, BIN2, TACC1, POLD4, ZNF395, FHIP2A, GIMAP8, ZNF100, SLFN12L, ORMDL2, RUNX1, PDK1, CCR1, MNDA, TNFRSF19, H3-3B, BHLHE40, FBXL22, TNRC6A, TMEM40, SLC16A1, DMKN, MAP4K1, KRT6B, TRMT2B, NPEPPS, SH2D3C, IKZF3, NHLRC3, SLCO2B1, ZNF547, SLC16A3, RPS6KA2, ZFR, EXOG, CACNB2, ERRFI1, PLCB3, ZNF33B, CEP97, NOL3, MARK3, CARF, CEP68, FAM76B, ZBTB44, TAGAP, SPRR1B, KCNA3, ITGB7, NSUN3, SNURF, BAIAP2L2, CMKLR1, PPM1H, SH2B3, RDH13, MARCHF8, TESPA1, GJB3, MARF1, ACTB, FBXO9, S100Z, LRRCC1, RIF1, TIA1, SPATA25, PGBD4, TASOR2, FAT4, RTL6, RBM23, KDM8, B3GNT4, ZMAT3, ZNF439, MED12, MKNK2, KRT17, TARBP1, GON4L, SREK1IP1, WDR11, LMTK3, MSANTD2, TRIM8, ARL4D, IFNAR2, ZNF41, MMRN2, PLPP5, ZNF670, ZNF879, RACK1, SLC46A3, TMTC4, UBE2D2, ZNF45, KLF12, HCAR2, CALM1, ZSWIM3, ZNF816, SELP, USP16, ADGRG5, STXBP4, PDZRN3, ITGA5, SULT2B1, RNF31, ABCC10, MTNAP1, NAGS, PEX1, PLEKHM2, ADNP, EML4, ANGEL2, TSHZ1, PLD4, ZNF396, ZFAND4, RLF, S100A14, ELMO1, ZNF223, PFKFB3, PATZ1, METTL4, TBC1D16, CX3CR1, HSF1, CLTB, FANCF, SETD1B, FAN1, P4HA2, ARID1B, CA9, THUMPD1, ZNF175, PARP15, USP51, MAN2A2, ZNF91, EVI2B, FAM117A, HMGCL, FAM124B, TRIM27, CADPS2, RPL8, ZSCAN32, CD180, CNTRL, SMCHD1, HNMT, GIMAP5, ZNF638, ALOX5, SMOX, WDSUB1, ENPP2, ZNF708, BCL2, IL10RA, ERP44, ZNF454, CLIC6, CUZD1, ZNF546, S100A8, MAT2A, ALDOA, LCMT2, RNF223, SOCS4, ITGA8, GYPE, DHH, ZNF202, GNAI3, ARMCX2, CCDC142, TMEM243, DGCR8, ZNF33A, SHPK, VASH2, VDAC2, RIMBP3, GUK1, RBM4B, P2RX1, GLYR1, PGAM1, TCF7L2, RFTN2, MSANTD3, KRT16, ZNF354C, ZNF605, ZNF334, ZNF587, SLAIN1, ABHD15, SMAD1, PREX1, CYP2U1, RAB19, CPXM2, ZNF581, ZNF737, PHF8, SOX13, SOWAHC, TMEM63A, ITGA9, ADGRL4, ATAD5, WDR19, SERTAD4, MNMIP1, SLC9A8, ZNF512, ERO1A, TEK, FUCA1, CD5, MIMS1, PPP1R3B, MTCL2, SMC6, RCSD1, SNED1, KAT14, DEPDC5, IRF2BPL, MERTK, AP3S1, RNASE7, SLAMF1, SIRAL1, ZNF552, ITK, ZSCAN16, ZNF619, NRL, TIE1, ZNF195, LYNX1, BCL2L11, CHRNA7, GPAM, P2RY14, SP4, OTUB1, CCDC163, EBF3, ZNF30, EFCAB7, HILPDA, SPMIP3, AMIGO1, ZNF559, KARS1, RAMP3, SIRPB2, ZKSCAN3, TSPOAP1, STRADA, EPN1, LPCAT3, TNIP1, ZBTB40, CCDC66, PHOSPHO1, TRAF3IP2, SLAMF6, MAP3K3, PLS3, AKNA, RNASEL, FAM194C, IER3, CD84, SP2, GEN1, SHROOM4, SCAMP5, TPI1, ZNF557, CD28, ZNF738, MS4A7, KCNK2, TM6SF1, SARS1, ALG12, TSTD2, ZBTB39, DAGLA, TPD52L2, S100A16, RAI2, CACNA1C, ATR, SERF1B, PPARGC1B, RNF180, BCL6B, DISC1, ZNF660, RIC8B, MLLT1, ZNF155, FERMT3, APLNR, TNS3, PPP1R10, ITM2A, ZNF597, ARHGAP12, ZNF689, RGL1, SH3GL1, E2F3, TM4SF18, MILR1, MAF, BMI1, HCLS1, STC2, CCDC14, PREPL, PLEKHG5, ZNF275, KIAA1143, WDPCP, EEIG2, SCNN1D, ICAM3, POLR1B, TP53INP1, SIGLEC8, KISS1R, SEMA4B, WDR7, ZNF649, NLRC4, GJA5, ZNF2, ZNF253, CD34, MGAT4A, ZBTB18, FGFR2, MOB3A, SPATA13, TREM1, SERTAD1, ADAMTS8, EPB41L2, LRIG1, BHLHE22, SPN, BICRAL, KCNAB2, MXD1, TLR8, VEZF1, PIM2, CDCP1, CLIC3, ARMCX4, MANEA, CASP2, PHF12, USP33, MYO5C, NAALADL2, FZD7, TGFB1, PPDPF, EFNA1, ZFP3, ZNF112, ABCD2, TMEM170B, PIP4K2A, SIGLEC6, CUBN, SGK3, PYGL, SENP1, PUS7L, KIAA1755, GCSAML, ATP10A, SLC2A1, CCM2L, CDKAL1, FGD5, ACSS1, LEF1, GOSR1, ZNF736, CEBPB, C19orf33, TRADD, DCAF17, FBLN5, FOSL1, ZNF791, ATP8B4, ZNF445, TFB2M, NHSL2, EDEM3, GPR34, SPRED2, PIKFYVE, SUGP2, XPC, UBASH3A, PLCB2, ZNF551, MBTD1, MYCT1, GIMAP4, SARM1, DGKE, PVRIG, MYL6, TNFSF8, ZSCAN26, SFMBT2, CELF2, PFKFB4, SLC18A2, SACK1G, AHNAK2, SFN, CX3CL1, ABCB1, SLC60A1, ATP11C, ZNF43, REV3L, CEP135, WDR35, VASH1, MRPL21, REEP4, EPC2, CADM1, EZR, BTK, MS4A2, ALDOC, SLC5A6, ARLN, SRBD1, FUT4, GPR65, UBXN2B, PDE3B, KLK10, CLDN15, INTS3, PRSS8, GNA15, TMEM200C, GMCL1, ARHGAP31, PKP4, PLCE1, PRDX5, ZSCAN23, ZNF852, JCHAIN, GOLGA8R, TNFSF9, TTC23L, CLEC2D, RASSF2, CSF2RB, PLPPR4, ZNF564, MCIDAS, ZNF831, ADSS2, ZBED3, DEDD2, ARHGAP25, GAL3ST4, PPM1B, CACNA1D, UBC, PKM, PPM1K, HDX, BCKDK, RSBN1L, ACVR2A, CCPG1, KCNN3, IFT172, ADAMDEC1, PPARD, RGS5, COXFA4L2, PIGM, TNFRSF11B, SHPRH, EFNA3, STARD8, DPY19L3, CYP7B1, RC3H1, PKD2, LRRC8D, SLC25A20, ZNF506, ARHGEF11, NR2C2, STS, PTPRJ, RIC3, KDR, IPCEF1, HHEX, RNF34, DIDO1, JAK3, RCBTB1, ZNF671, ARHGEF9, APBB1IP, DDAH1, TFEC, EMCN, GPRASP1, ZNF611, SPON1, TMBIM1, ENG, ANGPTL4, AKAP7, CDC14A, MARCHF1, PPP1R14B, SLCO4A1, SMARCAD1, MAPK3, EIF2AK3, PNPT1, ZKSCAN4, ZMYND11, FGL2, ARMCX5, TRIP10, KLLN, ZNF652, ZNF441, OR2T11, IRF6, FLNB, NCKIPSD, RPL11, PGF, GPRIN3, PGPEP1, ARPC3, ZNF302, RHOJ, SEL1L3, TRIB2, TLR7, JMJD6, ZNF510, WDFY4, MT1X, PTK6, GDF3, TAF8, ZNF724, LRRC70, CYP20A1, QSOX1, ZNF582, ZNF776, ARHGAP15, CTSO, LY6G5C, HMOX2, CCR2, SFXN2, TOR3A, TXLNA, RASSF4, GUCY1A1, TRIM38, RPS2, ACTG1, GCA, NCKAP1L, FOSL2, ARSB, PTPN18, CARHSP1, COLQ, PRELID1, H3C4, FGF18, C2orf42, ZNF75D, ZNF366, MSI2, MLLT6, KANSL1L, PTPRC, KLHL6, ZMYM4, ADM, TMEM54, CILK1, GLCCI1, ZIK1, PHLDB3, ZNF69, UTP14C, UTP20, PRMT6, ZBTB24, ZNF345, ZNF322, TTC13, TEX261, OR10H3, GCC2, CREBL2, IL16, ARC, ZNF142, NDRG1, PDIK1L, CCR6, KCTD7, SIGLEC1, BCLAF1, ANGPT1, KLHL20, P2RY12, FAM120B, INSIG2, HCFC1, BNIP3L, RAB11FIP2, CLNK, OLFML1, P2RY13, SNX33, GIMAP1, ZFP30, AK4, BRPF3, DCLRE1A, CATSPERE, IRF4, RASGRP4, ZNF792, RASGRP3, CHAMP1, ZP1, CRTC1, TTC28, PRP4K, A2M, PAQR5, GPRC5B, SOBP, PFKL, PHIP, CDC40, MYLIP, CD53, ARB2A, ETV6, ANKRD6, KBTBD4, GTF2IRD2, LRIG3, FNDC3A, RUNX1T1, ZNF417, ATM, ZBTB17, CBLC, MCM9, C2CD5, GUCY1B1, CUL5, RPL12, KCNT2, NR2F2, ZNF717, RIPK1, GAB3, ABHD16A, RERG, GOLM2, VDAC1, MPEG1, CD27, SWT1, FLT3, LIPT1, FOXF1, WIPF1, MARK4, ZSCAN5A, SLX4, TCAF2, ZNF862, HK2, IRAK1BP1, SLFN12, CARD8, SYT11, DOK3, ZNF224, TENT5C, GAPT, F2R, BCL9, GALK1, SELE, TSC22D2, TSSK4, ELMO3, GIMAP6, CHRFAM7A, BTLA, B4GALT6, ATXN7L2, INPP5D, CDKN1A, EIF1, SLC8A1, TLR1, ZNF491, CENPC, REPIN1, UPP1, GRAP2, PRKCB, APIP, RBBP9, OR5K2, TNRC6C, SLC30A6, ZNF678, ITPKC, NPAT, MSH2, MVB12B, ZEB2, POGZ, ARHGAP20, FAM171A1, TRIM44, MEIS2, ANXA2, OVOL1, SYNJ1, ZNF37A, ARHGAP26, DISP1, IZUMO4, NFATC2, BPTF, F12, TUBE1, S1PR1, CCDC82, TAGLN2, ZNF230, CC2D2B, SH3BGRL3, GRIN3A, DBR1, KANK2, ZNF132, ZC3H10, SLC6A6, SENP6, MAN1C1, SATB1, PTAR1, AP5M1, INSR, MRE11, PDLIM2, ZNF70, ANKRD44, ENTPD1, CD4, EFNB1, DOCK8, PRKAR2B, MAST3, BNIP3, SBK1, DHFR2, HVCN1, ZKSCAN7, CPNE5, TTC14, LAX1, TNFRSF17, LCA5, CCDC39, POLR1D, MICU3, C8orf58, ZNF507, PNISR, TMEM168, TNFSF13, SOS1, TMEM184C, BOC, IMP3, SIGLEC10, NACA, CASP8AP2, ARID3A, MCM8, ZNF423, CBX6, TCEANC, NXPH4, ZNF644, TUBB6, LMO2, CD226, TGOLN2, MAML2, EGLN3, NAIP, LRCH4, ZNF641, ARSG, ZNF518A, KCMF1, SLC40A1, ATP6V0A2, P4HA1, GRPEL2, DCHS1, S100A9, S100A10, ATP2A3, PARD3B, APELA, RBM12B, GALM, MAPK7, UTRN, TRAF5, FRMD4A, EDA2R, PTPRB, LRRN1, KLK8, JUP, THTPA, ZNF626, TRAK2, SLC25A39, KLRG1, FBLIM1, KIF24, CCR5, UBN2, PIM1, ZNF621, ARHGEF6

Column: mmc2.xlsx-TCGA-KICH-Unnamed_1
Genes (370): PHF19, VOPP1, MND1, UBE2C, COL7A1, SH3PXD2B, NUDT1, PODNL1, ARHGAP11A, CEP72, KRTAP10-12, CCNA2, CD70, RUMY4, PDLIM7, KIF7, CCNB1, NUF2, FBXO45, DONSON, TONSL, MTFR2, P3H3, FSCN1, SCML2, DNMT1, FZD2, DVL2, MANEAL, PRELID3A, NPIPA3, SFXN3, ATAD2, KIF18B, TUBG1, GINS1, CENPA, FRMD6, XRCC2, BRCA1, SLAMF9, TRIM59, LMNB1, TUBB, ENO2, SAP30, MARCHF3, MCM7, UCN, CIP2A, C20orf144, CCN4, TK1, EME1, SPC25, FAM216B, H4C1, MFAP2, PDGFRL, ORC1, DPF1, CENPH, RAD51, ADAM12, RANGAP1, UBE2S, SPHK1, BLM, DLGAP5, CDC25B, ZWILCH, FANCA, TTK, FASN, POSTN, CLIP2, CDK5, ESPL1, MATN1, NCAPD2, GTSE1, STMN1, NEK2, RAD54L, CENPF, CENPK, AIM2, CDC20, EFNA3, LOX, PSMB2, RFC4, PRSS53, MXRA8, KIF18A, UCN2, PLA2G2E, FOXRED2, GINS3, C20orf141, FANCB, CASP2, FKBP10, LYAR, SKA3, CDCA2, CAMK2N2, ADISSP, UHRF1, PLK1, ANLN, CDKN2C, RAD51AP1, HELLS, SLC16A3, KIF14, SNAI2, CDCA3, WDR62, FHL3, MAST2, EPHB2, SPDL1, NLGN2, NEIL3, KIF15, CHRNA5, DISP2, P3H1, TROAP, TWIST2, AURKB, SLC2A1, ARHGEF39, CCNE1, BORA, ABCG2, TEDC1, PSRC1, ERI1, FANCD2, OR2Z1, GRK6, NUSAP1, SLC35G2, SH3GL1, CDKN3, BRCA2, TCF19, BUB1, CDCA5, ZWINT, COL5A1, DDOST, KIF11, PLEKHN1, RUMY1, FANCG, TFR2, TOP2A, CENPO, TYMS, ADAMTS14, KIF2C, TRABD2A, LDHA, SUV39H1, H2BC17, SPC24, C5orf34, PTPRN, SGO2, NCAPG, BUB1B, CENPI, FANCI, RANBP1, KIF4A, SLC25A37, POLD2, DSCC1, TGFBI, LIG1, CGB7, MKI67, HROB, KIF26B, GNL3, RUMY3, CBX2, BMP1, MMP8, CENPE, CDKN2D, NOC2L, KIF23, PYCR1, RIN1, NCAPH, CDK1, PBK, BTG4, PRR11, ERCC6L, WFDC3, TACC3, CENPM, QPCTL, CHTF18, BRIP1, PSG2, CCIN, MEIS3, SPOCD1, ADAMTS12, MCM6, STIL, ASF1B, MCM5, NME1, CALU, KCTD17, PTTG1, RBL1, PIF1, NKX3-2, SKA1, ASPM, DTL, IQGAP3, RHEBL1, GPRIN1, CCNB2, MEX3A, ZNF534, TUBA1C, POLE, ANKRD34A, HASPIN, CCSAP, P4HA1, IQCF1, B4GALNT1, CDCA4, E2F7, HK2, PCNA, HJURP, SLC2A10, BIRC5, AVEN, PKMYT1, TICRR, CCNF, CLPS, ALDOC, SRM, ECE2, CDC6, KLF16, PFKFB4, E2F2, MMP17, RFC2, PTPRH, CSRP3, FBXO43, RIBC2, MMP14, IMPDH2, SMC4, SRPX, PLAUR, PFN1, POLR3D, PLOD1, H2BC9, TPX2, TMEM158, PCLAF, E2F1, FBLN7, RCC1, ATAD5, CDC7, PLOD3, ESCO2, KNSTRN, LGALS1, ZNF280A, EIF4EBP1, DDIAS, LHFPL2, ZCCHC13, MYBL2, RNASEH2A, PLOD2, SMCO2, C4orf46, EZH2, FABP5, POLQ, PRC1, SSBP4, NOP56, P2RX6, ZIC2, GPR19, KIFC1, CENPW, CDC45, LCTL, NRM, SLC26A6, ORC6, RRM2, PLPPR2, TRAIP, CHEK2, PRAF2, TEDC2, TRIP13, COLGALT1, CNN2, POC1A, UBE2T, NDC80, WDHD1, CDCA7L, KIF20A, CST2, SACK1D, PLK4, BMP10, FOXM1, EXO1, LOXL2, MYLK2, C1QTNF6, HMMR, RUNX1, IL20RB, CTSB, MELK, CDC25C, MAD2L1, RCC2, MCM10, CDCA8, RUMY2, KPNA2, TMSB10, NT5DC2, MRTO4, CKAP2L, PDIA4, TMEM45A, CA9, LMNB2, MYADML2, TTPAL, PIMREG, MEX3B, SGO1, SPATA12, YEATS2, AURKA, COL6A2, LRRC30, DEPDC1
